Paper: PMC4551343
Source: Rummagene, which extracts columns of genes from supplementary tables. Genes are given as human symbols even where the study used another organism, and not in the table's order.

Column: emmm0007-1048-sd3.docx-0-Gene_Symbol
Caption: intervention. Noteworthy, the absence of changes in Wnt target gene expression upon TBL1 deficiency (**Supplementary Table S2**)
Genes (189): ATOH1, AXIN2, BGLAP, BIRC5, BMP2, BMP4, BTRC, CACNA1G, CCN1, CCN4, CCN5, CCN6, CCND1, CCND2, CCND3, CD44, CDH1, CDKN2A, CDX1, CDX4, CLDN1, CTLA4, CXCL8, DKK1, DKK2, DKK3, DKK4, DKKL1, DLK1, DLL1, EDA, EDN1, EFNB1, EFNB2, EFNB3, EGFR, EGR1, EGR2, EGR3, EGR4, EMP1, EMP2, EMP3, EN1, EN2, ENPP2, FGF18, FGF20, FGF4, FGF9, FN1, FOSL1, FOXN1, FST, FZD5, FZD7, GAST, GBX2, GCG, GJA1, GJB6, GREM1, GREM2, HOXA6, HOXB6, ID2, IGF1, IGF2, IL6, IRX3, ISL1, ISLR, JAG1, JUN, KLF5, KRT1, KRT10, KRT12, KRT13, KRT14, KRT15, KRT16, KRT17, KRT19, KRT2, KRT20, KRT222, KRT23, KRT24, KRT25, KRT27, KRT3, KRT31, KRT32, KRT33B, KRT34, KRT35, KRT36, KRT37, KRT38, KRT4, KRT40, KRT5, KRT6A, KRT6B, KRT6C, KRT7, KRT71, KRT72, KRT73, KRT74, KRT75, KRT76, KRT77, KRT78, KRT79, KRT80, KRT81, KRT82, KRT83, KRT84, KRT85, KRT86, KRT9, L1CAM, LBH, LEF1, LGR5, MET, MITF, MMP10, MMP11, MMP2, MMP26, MMP3, MMP7, MMP9, MSL1, MYC, MYCBP, MYCN, MYF6, NANOG, NEUROD1, NEUROG1, NKX2-2, NLK, NOS2, NRCAM, OVOL1, PITX2, PLAUR, POSTN, POU5F1, PPARD, PRL, PTGS2, PTTG1, PTTG2, RARG, RET, RHOU, RUNX2, SALL4, SFRP2, SIX3, SNAI1, SOX17, SOX2, SOX9, SP5, STRA6, TBC1D9, TBXT, TCF4, TCF7, TERT, TIAM1, TNFRSF19, TNFSF11, TNFSF9, TWIST1, TWIST2, VCAN, VEGFA, VEGFB, VEGFC, WNT1, WNT3A

Column: emmm0007-1048-sd2.xlsx-Data-Gene_Symbol
Caption: no major change in metabolic gene pathways was observed in response to TBL1 inhibition (**Supplementary Table S1**)
Genes (165): ABAT, ACAA1, ACAA2, ACADL, ACADM, ACADVL, ACAT1, ACAT2, ACLY, ACO1, ACO2, ACOX1, ACOX3, ACSBG1, ACSBG2, ACSL1, ACSL3, ACSL4, ACSL5, ACSL6, ACSS1, ADH1A, ADH1B, ADH1C, ADH4, ADH5, ADH6, ADH7, ADPGK, ADSL, ADSS1, ADSS2, AGXT, AGXT2, AKR1A1, ALDH1A3, ALDH1B1, ALDH2, ALDH3A1, ALDH3A2, ALDH3B1, ALDH3B2, ALDH4A1, ALDH5A1, ALDH7A1, ALDH9A1, ALDOA, ALDOB, ALDOC, ASL, ASNS, ASPA, ASPNAT, ASS1, ATCAY, BPGM, CAD, CPS1, CPT1A, CPT1B, CPT1C, CPT2, CS, DDO, DERA, DLAT, DLD, DLST, ECHS1, EHHADH, ENO1, ENO2, ENO3, FBP1, FBP2, FH, FOLH1, G6PC1, G6PC2, G6PD, GAD1, GAD2, GALM, GAPDH, GAPDHS, GCDH, GCK, GFPT1, GFPT2, GLS, GLS2, GLUD1, GLUD2, GLUL, GOT1, GOT2, GPI, GPT, GPT2, H6PD, HADH, HADHA, HADHB, HK1, HK2, HK3, HKDC1, IDH1, IDH2, IDH3A, IDH3B, IDH3G, IL4I1, LDHA, LDHAL6A, LDHAL6B, LDHB, LDHC, MDH1, MDH2, NIT2, NR1H4, OGDH, OGDHL, PC, PCK1, PCK2, PDHA1, PDHA2, PDHB, PFKL, PFKM, PFKP, PGAM1, PGAM2, PGAM4, PGD, PGK1, PGK2, PGM1, PGM2, PKLR, PKM, PNN, PRPS1, PRPS1L1, PRPS2, RBKS, RIMKLA, RIMKLB, RPE, RPEL1, RPIA, SDHA, SDHB, SDHC, SDHD, SUCLA2, SUCLG1, SUCLG2, TALDO1, TKT, TKTL1, TKTL2, TPI1
